Paper: PMC4311266
Source: Rummagene, which extracts columns of genes from supplementary tables. Genes are given as human symbols even where the study used another organism, and not in the table's order.

Column: ncomms6897-s10.xlsx-SD9-Unnamed_1
Caption: Supplementary Data 9Association results from FG and FI analyses for previously published index variants and their proxies at FG and FI susceptibility loci
Genes (51): ADCY5, ADRA2A, AMT, ARAP1, ARL15, BLTP3A, CDKAL1, CDKN2B, CRY2, DNLZ, DPYSL5, ELP1, FADS1, FAM13A, FOXA2, FTO, G6PC2, GCK, GCKR, GIPR, GLIS3, GLS2, GRB10, GRB14, HIP1, IGF1, IGF2BP2, IRS1, KL, LYPLAL1, MADD, MAP3K19, MTNR1B, OR4S1, P2RX2, PCSK1, PDGFC, PDX1, PEPD, PPARG, PPP1R3B, PROX1, RREB1, RSPO3, SLC2A2, SLC30A8, TCF7L2, TET2, TOP1, WARS1, ZBED3

Column: ncomms6897-s4.xlsx-SD3-Supplementary_Data_3_Association_of_significant_FG_and_FI_SNVs_with_T2D_in_combined_ancestry_analyses_and_stratfied_by_European_and_African_ancestry
Caption: Supplementary Data 3Association of significant FG and FI SNVs with T2D in combined ancestry analyses and stratfied by European and African ancestry
Genes (11): ABO, COBLL1, DNLZ, ELP1, G6PC2, GLP1R, GPSM1, MADD, RREB1, SLC2A2, SLC30A8

Column: ncomms6897-s11.xlsx-SD10-Supplementary_Data_10_Association_results_from_T2D_analyses_for_previously_published_index_variants_and_their_proxies_at_T2D_susceptibility_loci
Caption: Supplementary Data 10Association results from T2D analyses for previously published index variants and their proxies at T2D susceptibility loci
Genes (63): ADCY5, ANK1, ANKRD55, AP3S2, ARL15, BCAR1, BCL11A, C2CD4A, CCND2, CDKAL1, CILP2, DGKB, DUSP8, FAF1, FTO, GCC1, GCK, GCKR, GIPR, GLIS3, GRB14, HMG20A, HMGA2, HNF1A, HNF1B, HNF4A, IGF2BP2, IRS1, JAZF1, KCNJ11, KCNK16, KCNQ1, KLF14, KLHL42, LPP, MAEA, MC4R, MPHOSPH9, MTNR1B, NOTCH2, PEPD, PPARG, PRC1, PROX1, PSMD6, PTPRD, RBMS1, SLC30A8, SPRY2, SRR, ST6GAL1, TCF7L2, THADA, TLE1, TMEM154, TP53INP1, UBE2E2, VPS26A, WFS1, ZBED3, ZFAND3, ZFAND6, ZMIZ1
